Source: Rummagene, which extracts columns of genes from supplementary tables. Genes are given as human symbols even where the study used another organism, and not in the table's order.

Genes (51): ACD ACP5 ACTB ACTN1 ADA ADAM17 AIRE AK2 ALAS1 ALPI ALPK1 AP1S3 AP3B1 AP3D1 ARHGAP4 ARHGEF1 ARPC1B ARPC5 ATAD3A ATG4A ATM ATP6AP1 B2M BACH2 BCL10 BCL11B BLM BLNK BNIP3 BPIFA1 BTK C1QA C1QB C1QC C1R C1S C2 C2orf69 C3 C5 C6 C7 C8A C8B C8G C9 CARD11 CARD14 CARD8 CARD9 CARMIL2
Column: mmc2.docx-0-ABCF3

Genes (54): CASP10 CASP8 CBL CBLB CCBE1 CCDC28B CCR2 CD19 CD247 CD27 CD274 CD28 CD3D CD3E CD3G CD4 CD40 CD40LG CD48 CD55 CD59 CD70 CD79A CD79B CD81 CD8A CDC42 CDCA7 CEBPE CFB CFD CFH CFI CFP CHD7 CHUK CIB1 CIITA CLPB COPA COPG1 CORO1A CR2 CRACR2A CSF2RA CSF2RB CSF3R CTC1 CTLA4 CTNNBL1 CTPS1 CTSC CWF19L2 CXCR2
Column: mmc2.docx-0-CASP1

Genes (54): CYBA CYBB CYBC1 DBF4 DBR1 DCLRE1B DCLRE1C DEF6 DGAT1 DIAPH1 DKC1 DNAJC21 DNASE1L3 DNASE2 DNMT3B DOCK11 DOCK2 DOCK8 DPP9 EFL1 ELANE ELF4 ELOB EOMES EPG5 ERBIN ERCC6L2 ETS1 EXTL3 EZR FAAP24 FADD FAS FASLG FAT4 FBLIM1 FCHO1 FERMT1 FERMT3 FLT3LG FNIP1 FOXI3 FOXN1 FOXP1 FOXP3 FPR1 G6PC3 G6PD GAR1 GATA2 GFI1 GIMAP5 GIMAP6 GINS1
Column: mmc2.docx-0-CXCR4

Genes (52): GTF3A HAVCR2 HAX1 HCK HELLS HMOX1 HOXA3 HYOU1 ICOS ICOSLG IFIH1 IFNAR1 IFNAR2 IFNG IFNGR1 IFNGR2 IGLL1 IKBKB IKBKG IKZF1 IKZF2 IKZF3 IKZF5 IL10 IL10RA IL10RB IL12B IL12RB1 IL12RB2 IL13RA1 IL17A IL17F IL17RA IL17RC IL18BP IL18R1 IL1R1 IL1RN IL21 IL21R IL23R IL27RA IL2RA IL2RB IL2RG IL33 IL36RN IL37 IL6R IL6ST IL7 IL7R
Column: mmc2.docx-0-GINS4

Genes (52): IRAK1 IRAK4 IRF1 IRF2BP2 IRF3 IRF4 IRF7 IRF8 IRF9 ISG15 ITCH ITGAL ITGAX ITGB2 ITK ITPKB ITPR3 JAGN1 JAK1 JAK2 JAK3 KARS1 KDM6A KMT2A KMT2D KPNA2 KRAS LACC1 LAMTOR2 LAT LCK LCP2 LIG1 LIG4 LIPA LPIN2 LRBA LSM11 LTBP4 LY96 LYN LYST MADD MAGT1 MALT1 MAN2B2 MAP1LC3B2 MAP3K14 MAP4K1 MAPK8 MCM10 MCM3AP
Column: mmc2.docx-0-INO80

Genes (54): MCTS1 MDFIC MEFV MOGS MPO MR1 MRE11 MRPS9 MRTFA MS4A1 MSH6 MSN MTHFD1 MVK MYD88 MYSM1 NBN NCF1 NCF2 NCF4 NCKAP1L NCSTN NFAT5 NFATC1 NFE2L2 NFKB1 NFKB2 NFKBIA NFKBID NHEJ1 NHP2 NLRC4 NLRP1 NLRP12 NLRP3 NLRP6 NOD2 NOP10 NOS2 NRAS NSMCE3 OAS1 OAS2 ORAI1 OTULIN PARN PAX1 PAX5 PCNA PDCD1 PDLIM1 PEPD PFDN6 PGM3
Column: mmc2.docx-0-MCM4

Genes (54): PIK3CA PIK3CD PIK3CG PIK3R1 PLAAT4 PLCG1 PLCG2 PMS2 PMVK PNP POLA1 POLD1 POLD2 POLD3 POLE POLE2 POLR3A POLR3C POLR3F POMP POU2AF1 PPIH PPP4R2 PPP5C PRF1 PRKCD PRKDC PSEN1 PSENEN PSMA3 PSMB10 PSMB2 PSMB4 PSMB8 PSMB9 PSMG2 PSTPIP1 PTCRA PTEN PTPN2 PTPRC PYCARD RAB27A RABEP1 RAC2 RAG1 RAG2 RAP1B RASGRP1 RBCK1 RC3H1 REL RELA RELB
Column: mmc2.docx-0-PI4KA

Genes (50): RFXANK RFXAP RGS10 RHBDF2 RHOG RHOH RIPK1 RIPK3 RNASEH2A RNASEH2B RNASEH2C RNF168 RNF213 RNF31 RNH1 RORC RPA1 RPSA RTEL1 SAMD9 SAMHD1 SASH3 SBDS SBNO2 SDHA SEC61A1 SEL1L SEMA3E SERPING1 SGPL1 SH2B3 SH2D1A SH3BP2 SH3KBP1 SHARPIN SIGIRR SKIC2 SKIC3 SLC11A1 SLC15A4 SLC29A1 SLC29A3 SLC35C1 SLC37A4 SLC39A7 SLC46A1 SLC7A7 SMARCAL1 SMARCD2 SOCS1
Column: mmc2.docx-0-RFX5

Genes (52): SP110 SPI1 SPINK5 SPPL2A SRP19 SRP54 SRP72 SRPRA SRY STAT1 STAT2 STAT3 STAT4 STAT5A STAT5B STAT6 STIM1 STING1 STK4 STN1 STX11 STXBP2 STXBP3 SYK TAFAZZIN TAOK2 TAOK3 TAP1 TAP2 TAPBP TBK1 TBX1 TBX21 TCF3 TCN2 TERT TET2 TFRC TGFB1 TGFBR1 TGFBR2 TICAM1 TIFA TINF2 TIRAP TLR3 TLR4 TLR7 TLR8 TMC6 TMC8 TNF
Column: mmc2.docx-0-SOCS3

Genes (45): NCOR2 TNFRSF11A TNFRSF13B TNFRSF13C TNFRSF1A TNFRSF4 TNFRSF9 TNFSF12 TNFSF13 TNFSF9 TOM1 TOP2B TP63 TPP2 TRAF3 TRAF3IP2 TREX1 TRIM22 TRNT1 TTC7A TYK2 UBA1 UBASH3B UBE2Z UHRF1 UNC13D UNC93B1 UNG USB1 USP18 USP4 USP43 VPS13B VPS45 WAS WASF2 WDR1 WIPF1 WRAP53 XIAP XRCC4 ZAP70 ZBTB24 ZNF341 ZNFX1
Column: mmc2.docx-0-TNFAIP3

Paper: PMC12605072
